Gene lists read by software from the paper's tables and supplementary files (Rummagene). Names were converted to human gene symbols, whatever the organism studied; row order is not kept.

Genes (19): FAU, HTR1E, PSMD1, RPS13, RPS15, RPS16, RPS17, RPS18, RPS19, RPS20, RPS21, RPS23, RPS24, RPS25, RPS26, RPS27, RPS28, RPS29, RPS5
Column: mhealth_v9i6e15654_app1.docx-0-ID
Caption: to as S1 to S32. A list of the included papers is presented in **Multimedia Appendix 1**

Paper: PMC8277314
